Paper: PMC6984796 (part 8 of 16)
Source: Rummagene, which extracts columns of genes from supplementary tables. Genes are given as human symbols even where the study used another organism, and not in the table's order.

Column: Supplementary_Data2.xlsx-Hx_siMB_LNCaP-ENSEMBL
Caption: expressed between siMB and MB+ control cells under equivalent oxygen conditions (Tables I and **SI**)
Genes (2414): AAGAB, AAK1, AAMP, AARS1, AASDH, ABAT, ABCA2, ABCA5, ABCA7, ABCB5, ABCC4, ABCD4, ABCF1, ABHD11, ABI1, ABL1, ACAA1, ACADSB, ACADVL, ACAT2, ACBD3, ACD, ACER3, ACIN1, ACLY, ACOT2, ACOT8, ACOX1, ACP1, ACP6, ACSL3, ACTMAP, ACTR1B, ACTR8, ADAM15, ADAMTS1, ADAR, ADCK2, ADGRA3, ADGRG6, ADGRV1, ADH5, ADRB2, AEN, AFDN, AFF3, AGA, AGGF1, AGO1, AGPAT5, AGRN, AHNAK, AIFM1, AIP, AKAP1, AKAP10, AKAP12, AKAP13, AKAP8L, AKAP9, AKIP1, ALCAM, ALDH16A1, ALDH18A1, ALDH1B1, ALDH3B2, ALG11, ALG2, ALG6, ALG8, ALKBH1, ALKBH2, ALKBH3, ALKBH7, AMZ2, ANAPC1, ANGEL1, ANK3, ANKIB1, ANKLE2, ANKRD11, ANKRD12, ANKRD17, ANKRD27, ANKRD28, ANKRD36, ANKRD36C, ANKRD37, ANKS1A, ANKS3, ANKZF1, ANLN, ANO10, ANXA11, ANXA7, ANXA9, AP1B1, AP1G1, AP1M2, AP2A2, AP3B1, AP3M1, AP5M1, APBB3, APEH, API5, APIP, APOBEC3B, APOL2, APP, APRT, AR, ARAF, ARCN1, ARF1, ARFGAP2, ARFGAP3, ARFGEF3, ARHGAP1, ARHGAP11A, ARHGAP18, ARHGAP28, ARHGAP29, ARHGAP32, ARHGAP6, ARHGEF1, ARHGEF10, ARHGEF10L, ARHGEF11, ARHGEF12, ARHGEF16, ARHGEF19, ARHGEF26, ARHGEF37, ARHGEF38, ARHGEF5, ARID1B, ARID2, ARID3A, ARL6IP5, ARMC9, ARMCX6, ARNT2, ARRDC1, ARRDC4, ARSA, ARSD, ARVCF, ASAH1, ASAP1, ASB13, ASCC2, ASCC3, ASH1L, ASMTL, ASNS, ASNSD1, ASPM, ASPSCR1, ASXL1, ATAD2, ATAD2B, ATAD3B, ATF4, ATF6, ATF7IP, ATG10, ATG2B, ATG3, ATG5, ATG9A, ATG9B, ATIC, ATL2, ATMIN, ATN1, ATOSA, ATP11A, ATP1B3, ATP23, ATP2B4, ATP2C1, ATP2C2, ATP5F1A, ATP5IF1, ATP5MK, ATP5PB, ATP5PO, ATP6V0A1, ATP6V0D1, ATP6V1B2, ATP7A, ATP9A, ATPAF1, ATR, ATRAID, ATRX, ATXN7L3, AUP1, AURKA, AURKB, AVL9, AZIN1, B4GALNT1, B4GALNT4, B4GALT4, B4GAT1, BACE1, BACH1, BAG1, BAG3, BAG6, BANP, BAZ1A, BAZ1B, BBS2, BBS4, BCAR1, BCAS3, BCL2L13, BCL7B, BCL9L, BCR, BCS1L, BDP1, BEX3, BFAR, BHLHE40, BIRC6, BLTP1, BLVRA, BMPR2, BNIP3, BOD1L1, BPNT1, BRAP, BRPF3, BRWD1, BSPRY, BTBD3, BTBD7, BTBD9, BTD, BTF3, BTN2A1, BUB1B, BZW2, C11orf24, C11orf68, C12orf76, C17orf58, C18orf21, C1RL, C1orf116, C1orf174, C1orf216, C1orf35, C20orf96, C2orf76, C3orf18, C3orf38, C5orf22, C6orf132, C9orf85, CABIN1, CABLES2, CADM4, CALCOCO1, CALR, CAMK2B, CAMK2G, CAMKK2, CAMSAP1, CAMSAP2, CAMTA1, CAMTA2, CAND1, CAP1, CAPN1, CAPN10, CAPN2, CAPRIN1, CAPRIN2, CAPZA1, CAPZB, CARD19, CARMIL1, CARS2, CAST, CBR4, CBX3, CBX8, CC2D1A, CCAR1, CCDC110, CCDC125, CCDC136, CCDC137, CCDC14, CCDC159, CCDC186, CCDC32, CCDC57, CCDC66, CCDC71, CCDC78, CCDC88B, CCDC88C, CCDC90B, CCDC91, CCDC92, CCHCR1, CCNA2, CCND3, CCNI, CCNL2, CCP110, CCT5, CCT6A, CCT8, CCZ1, CCZ1B, CD320, CDAN1, CDC25C, CDC42BPA, CDC42BPB, CDC42BPG, CDCA2, CDCP1, CDH1, CDH26, CDIPT, CDK11B, CDK12, CDK19, CDK4, CDK5RAP2, CDK5RAP3, CDK9, CDKAL1, CDKN1A, CDT1, CDYL, CEBPZ, CELSR1, CENPF, CENPI, CENPQ, CENPW, CEP131, CEP170, CEP192, CEP250, CEP295, CEP55, CEP57, CEP70, CERS2, CERS4, CES2, CETN3, CFAP36, CFAP44, CFAP68, CFAP69, CFAP97, CGNL1, CGREF1, CHAF1A, CHCHD10, CHCHD3, CHCHD7, CHD1, CHD1L, CHD2, CHD4, CHD8, CHD9, CHEK1, CHEK2, CHID1, CHMP4C, CHORDC1, CHPF, CHPF2, CHPT1, CHRAC1, CHRNA2, CHST14, CHTF18, CHUK, CIAPIN1, CIART, CINP, CIRBP, CKAP2, CKAP2L, CKAP4, CKAP5, CLASRP, CLCN3, CLCN6, CLGN, CLIP1, CLUH, CMC2, CMPK1, CMTR1, CMTR2, CNDP2, CNIH4, CNOT1, CNOT12, CNPPD1, CNST, COBL, COBLL1, COG1, COG3, COG4, COG5, COG6, COL6A1, COL6A2, COLEC12, COMMD10, COMMD5, COMT, COPRS, COPS7A, COQ3, COQ4, COQ5, COQ7, COX10, COX11, COX4I1, COX5A, COX7A2, CPNE7, CPOX, CPPED1, CPS1, CPSF1, CPSF6, CRACD, CRAT, CREB3L2, CREB3L4, CREBBP, CREBZF, CRELD1, CRELD2, CRLS1, CRTC1, CRTC3, CRYBG1, CSAG1, CSDE1, CSGALNACT1, CSGALNACT2, CSMD1, CSNK1G2, CSPG5, CSRNP1, CSRNP2, CTAG2, CTC1, CTDP1, CTDSP1, CTDSP2, CTDSPL, CTNND1, CTSH, CTSL, CTU2, CUL1, CUL4A, CUL5, CUX1, CWC22, CWC27, CWF19L2, CXCL16, CYB561, CYB561A3, CYB5R2, CYC1, CYFIP2, CYP20A1, CYP39A1, CYTH2, D2HGDH, DAG1, DALRD3, DAZAP1, DBN1, DBT, DCAF12, DCAF13, DCAF6, DCAF7, DCLRE1A, DCLRE1B, DCP2, DDAH1, DDB1, DDRGK1, DDX11, DDX17, DDX18, DDX20, DDX21, DDX31, DDX41, DDX46, DDX50, DEF6, DEF8, DEGS1, DELE1, DENND1A, DENND1C, DENND5A, DERA, DFFA, DGCR2, DGCR6L, DGCR8, DHCR7, DHFR2, DHRS2, DHRSX, DHTKD1, DHX15, DHX32, DHX36, DHX57, DIDO1, DIP2B, DIS3, DLAT, DLG5, DMAC1, DMAC2, DMAC2L, DMXL2, DNAAF11, DNAAF2, DNAJA3, DNAJC10, DNAJC11, DNAJC3, DNPEP, DNTTIP2, DOCK1, DOCK5, DOCK7, DOP1B, DOT1L, DPAGT1, DPCD, DPH1, DPP7, DR1, DRC4, DROSHA, DSC2, DSCC1, DSP, DTL, DTX2, DTX3L, DUSP16, DUSP3, DYNC1H1, DYNC1LI1, DYNC2H1, DYNC2I1, DYNC2I2, DYNC2LI1, E2F5, E4F1, EARS2, ECH1, ECHDC3, ECHS1, ECPAS, ECSIT, EDEM1, EDEM3, EEA1, EEF1A2, EEF1B2, EEF1D, EEF2, EEF2K, EEPD1, EFNA1, EFS, EHMT1, EIF2AK1, EIF2AK3, EIF2AK4, EIF2B5, EIF2S1, EIF3D, EIF3F, EIF3I, EIF5B, ELAPOR1, ELAVL1, ELF1, ELMO3, ELP1, EMG1, EML1, EML4, ENAH, ENDOD1, ENKD1, ENO3, ENPP5, ENTPD4, ENTPD6, ENTR1, EPC1, EPCAM, EPHA7, EPHB4, EPHX1, EPN2, EPN3, EPRS1, ERBB2, ERBB3, ERCC1, ERCC2, ERCC3, ERCC5, ERI2, ERMP1, ESD, ESPL1, ETV1, EVI5, EVPL, EXO1, EXOC6, EXOSC10, EXOSC7, EXPH5, EXTL3, F2R, F2RL1, F5, FAAP100, FAAP20, FADS2, FAF1, FAH, FAHD1, FAM111A, FAM114A2, FAM120AOS, FAM120C, FAM13B, FAM171A1, FAM174A, FAM174C, FAM177B, FAM193B, FAM220A, FAM241A, FAN1, FANCA, FANCF, FANCI, FARSB, FASN, FASTKD1, FASTKD4, FAT1, FBL, FBXO30, FBXO42, FEZ2, FGFR4, FGFRL1, FGGY, FHDC1, FHIP1B, FHIP2B, FIRRM, FKBP10, FKBP15, FKBP5, FKBPL, FLNA, FLNB, FN1, FNBP4, FNDC3A, FNDC3B, FOCAD, FOLH1, FOXA1, FOXJ3, FOXM1, FOXRED2, FRA10AC1, FRG1, FRYL, FTH1, FUT8, FYCO1, FYRD1, FYTTD1, FZD6, G3BP1, G3BP2, GAA, GAGE1, GALE, GALNS, GALNT1, GALNT11, GANC, GAPVD1, GARS1, GART, GAS2L1, GATD1, GATD3, GBE1, GBF1, GBP2, GCA, GCAT, GCC2, GCN1, GCNT1, GDPGP1, GEMIN4, GEMIN5, GET3, GFM2, GGA2, GGH, GHR, GIGYF2, GINS1, GIPC1, GLB1, GLE1, GLG1, GLMP, GLO1, GLRX2, GLRX5, GLUL, GLYR1, GM2A, GMFB, GNA11, GNAI3, GNAS, GNB1, GNL3, GNPTAB, GOLGA1, GOLGA3, GOLGA4, GOLGA5, GOLGA7, GOLGA8A, GOLGB1, GOT2, GPAM, GPANK1, GPATCH2, GPATCH2L, GPATCH4, GPATCH8, GPC1, GPD2, GPHN, GPN3, GPNMB, GPR108, GPR158, GPRIN2, GPX1, GRB7, GREB1, GRIN3A, GRSF1, GSE1, GSKIP, GSPT1, GSPT2, GSTO1, GSTT2, GSTZ1, GTF2F1, GTF2H3, GTPBP10, GTPBP3, GTSE1, GUF1, GULP1, GUSB, GZF1, H1-0, H2BC12, H2BC21, H3-3B, H6PD, HADH, HADHB, HAGH, HAGHL, HARS1, HAUS1, HBP1, HCFC1, HCFC1R1, HDAC1, HDAC2, HDAC7, HDGF, HDHD3, HDHD5, HDLBP, HEATR1, HEATR3, HEATR5B, HEATR6, HEBP2, HECTD1, HECTD4, HELQ, HELZ, HELZ2, HEMK2, HERC1, HERC2, HERC6, HERPUD2, HGD, HGSNAT, HIBCH, HID1, HIP1, HIVEP1, HIVEP2, HJURP, HLA-A, HLA-B, HLA-C, HLA-DQB1, HLA-E, HLA-F, HLTF, HMGA1, HMGB1, HMGN1, HMGXB3, HMGXB4, HNRNPH3, HNRNPK, HNRNPL, HNRNPU, HOMER2, HOOK2, HOOK3, HOXB13, HP1BP3, HPF1, HPGD, HPRT1, HPS1, HPS3, HPS4, HS1BP3, HSBP1L1, HSD17B10, HSD17B14, HSD17B4, HSP90AA1, HSP90B1, HSPA8, HSPA9, HSPD1, HTATIP2, HTT, HUWE1, IARS2, IBA57, ICE1, ID3, IDH1, IFI35, IFIH1, IFT122, IFT74, IFT88, IGF2R, IGSF9, IL17RB, IL17RC, ILF2, ILF3, IMPACT, INCENP, INPP5A, INPP5K, INPPL1, INSIG2, INTS1, INTS11, INTS2, INTS5, INTS6, IPO5, IPO9, IQCB1, IQGAP1, IQGAP2, IQGAP3, IQSEC1, IRAK1, IRAK4, IREB2, IRF3, IRX3, ISG15, ITGA6, ITM2C, ITPKB, ITPR3, ITSN2, IVD, JAG2, JMJD1C, JMY, JUND, JUP, KANSL1, KANSL2, KAT14, KAT2B, KAT6A, KATNIP, KAZALD1, KCTD18, KCTD20, KCTD3, KDM3A, KDM3B, KDM4A, KDM4B, KDM4C, KDM5A, KDM6B, KDM7A, KEAP1, KGD4, KHNYN, KIAA0586, KIAA1143, KIAA1217, KIAA1549, KIAA1755, KICS2, KIF20A, KIF21A, KIF3C, KIF5B, KIFC2, KLC2, KLF3, KLHDC4, KLHDC8B, KLHL18, KLHL27, KLHL28, KLK3, KLK4, KMT2C, KMT5B, KNL1, KPNA1, KPNA2, KRABD5, KRI1, KRR1, KRT19, KRT8, KTN1, KYNU, L2HGDH, L3HYPDH, L3MBTL2, L3MBTL3, LAD1, LAMA3, LAMA5, LAMB2, LAMC1, LAPTM4A, LAPTM4B, LARP1, LARS1, LBR, LCP1, LDAF1, LDHA, LETM1, LETMD1, LGALS8, LGMN, LHPP, LIFR, LIMCH1, LIPA, LLGL1, LLGL2, LMAN1, LMAN2, LMBR1, LMBR1L, LMBRD1, LMF1, LMTK2, LONP1, LONP2, LONRF1, LONRF2, LPCAT4, LPIN3, LRBA, LRCH1, LRCH4, LRP1, LRP12, LRP3, LRRC20, LRRC41, LRRC8D, LSG1, LSM2, LSR, LSS, LTA4H, LTBP3, LTBP4, LYAR, LYPLAL1, LYRM4, LZTR1, MACF1, MACROD1, MAEA, MAGEA3, MAGEA6, MAGED1, MAGEF1, MAIP1, MAML1, MAML3, MAN1B1, MAN2A2, MAN2B1, MAN2B2, MANBA, MANSC1, MAP1B, MAP1S, MAP3K1, MAP3K4, MAP4, MAP4K3, MAP4K4, MAP4K5, MAP7D2, MAPK13, MAPK6, MAPK8IP3, MAPRE2, MAPT, MARCHF2, MARCHF6, MARCHF7, MARK2, MARK3, MARVELD2, MAST2, MAST4, MAT2A, MAVS, MBD1, MBD2, MBD6, MBOAT7, MCAT, MCC, MCCC1, MCEE, MCF2L, MCM2, MCM3, MCM3AP, MCM4, MCM7, MCM8, MCPH1, MCUR1, MDH2, MDN1, ME1, ME2, MEAF6, MEAK7, MECR, MED16, MED23, MED4, MEN1, MESD, MESP1, METTL13, METTL21A, METTL22, METTL25, METTL25B, METTL26, METTL3, METTL8, METTL9, MFGE8, MFHAS1, MFN1, MFSD1, MGA, MGAT1, MIA3, MIB2, MICAL1, MICAL3, MICALL2, MIDEAS, MIER1, MIIP, MIMS2, MINDY1, MINK1, MIOS, MIPEP, MIS18BP1, MISO1, MKI67, MKKS, MKNK2, MLF1, MLF2, MLH1, MLH3, MLPH, MLST8, MLXIP, MMAB, MMADHC, MME, MMP15, MMP7, MMS19, MMUT, MOCOS, MOGS, MON1B, MON2, MORF4L1, MOV10, MPHOSPH6, MPHOSPH9, MPP2, MPRIP, MRM3, MRNIP, MROH1, MRPL10, MRPL16, MRPL18, MRPL28, MRPL35, MRPL37, MRPL39, MRPL52, MRPL9, MRPS31, MRS2, MSH3, MST1, MSX2, MTARC1, MTCH2, MTF2, MTG2, MTHFD1, MTHFR, MTHFSD, MTMR12, MTMR2, MTMR4, MTMR6, MTNAP1, MTRF1L, MTRR, MTSS2, MVD, MVK, MVP, MYBBP1A, MYC, MYCBP2, MYCL, MYEF2, MYG1, MYH14, MYH9, MYLIP, MYO10, MYO18A, MYO1C, MYO5A, MYO5B, MYO5C, MYO6, MYO9A, MYO9B, MYORG, MYRIP, MYSM1, MZT1, N4BP2, N4BP2L2, NAA25, NAAA, NAALADL2, NACC1, NADSYN1, NAF1, NANS, NAPEPLD, NARS1, NAT10, NAXE, NBEA, NBEAL2, NBN, NBPF1, NBR1, NCAM2, NCAPD2, NCAPG, NCAPH2, NCBP1, NCEH1, NCKAP1, NCOA2, NCOA6, NCOA7, NCOR1, NCOR2, NDC80, NDOR1, NDRG1, NDRG3, NDUFA10, NDUFA6, NDUFAF1, NDUFB5, NDUFS4, NDUFS7, NEDD4L, NEIL3, NEK4, NEK6, NEK9, NEMF, NETO1, NEU3, NF1, NFIC, NFKBIL1, NFX1, NHERF2, NHLRC3, NHSL3, NIN, NINJ1, NIPA2, NIPBL, NIPSNAP3A, NISCH, NKX3-1, NLE1, NLRC5, NLRX1, NME3, NOC2L, NOC3L, NOL10, NOLC1, NOM1, NOP53, NOS3, NOSIP, NOTCH2, NOTCH3, NPAT, NPC1, NPDC1, NPIPA5, NPLOC4, NPM1, NPRL3, NQO2, NR1D2, NR1H2, NRDC, NRP1, NSD1, NSDHL, NSFL1C, NSMAF, NSUN2, NSUN4, NT5C3B, NTAQ1, NUCB1, NUCB2, NUCKS1, NUCLEOLIN, NUDCD1, NUDT12, NUDT6, NUDT8, NUFIP1, NUFIP2, NUMB, NUP133, NUP153, NUP155, NUP160, NUP188, NUP205, NUP210, NUP37, NUP54, NUP58, NUP98, NUSAP1, NVL, OCEL1, ODAM, ODF2, OGA, OGFR, OLFM2, OPA1, OPTN, OR51E1, ORC4, OSBP, OSBPL5, OSCP1, OSGIN1, OVOL2, OXA1L, OXNAD1, P3H1, P3H4, P4HA1, P4HB, P4HTM, PABPC1, PAF1, PAICS, PAN2, PAPOLA, PARK7, PARL, PARP10, PARP12, PARP2, PARP3, PARP9, PARVB, PATJ, PBK, PCCB, PCM1, PCMT1, PCNT, PCNX2, PCNX3, PCNX4, PCSK1N, PCSK7, PDCD11, PDCD4, PDCD6IP, PDE12, PDHB, PDHX, PDIA3, PDIA6, PDLIM5, PDS5B, PDSS2, PDXDC1, PDZD8, PEMT, PEPD, PER1, PER3, PEX16, PEX2, PEX26, PFAS, PFDN1, PFKFB4, PFKP, PGAP6, PGD, PGK1, PGLS, PGM1, PGM3, PGS1, PHC1, PHC3, PHF1, PHF20L1, PHIP, PHKA1, PHKB, PHRF1, PI4KA, PI4KB, PIAS1, PIDD1, PIEZO1, PIGG, PIGN, PIGO, PIGQ, PIGT, PIH1D1, PIK3C2A, PIK3C3, PIK3IP1, PIK3R1, PIK3R3, PIK3R4, PIKFYVE, PIM3, PITRM1, PJA1, PJA2, PKD1, PKM, PKN1, PLA2G4F, PLA2G6, PLBD2, PLCB4, PLCD1, PLCG1, PLEC, PLEKHA1, PLEKHA6, PLEKHG2, PLEKHH1, PLIN3, PLK2, PLPP2, PLS3, PLXDC2, PLXNB1, PLXNB2, PLXNB3, PMS2, PNISR, PNKP, PNMA3, PNN, PNP, PNPLA6, PNPLA7, PODXL, POLA2, POLD1, POLDIP2, POLE, POLE3, POLE4, POLI, POLM, POLR1A, POLR1E, POLR2A, POLR2B, POLR2E, POLR2J, POLR3A, POLR3D, POLRMT, POM121, POMGNT1, POMT1, POR, POTEJ, PPA2, PPAT, PPCDC, PPFIBP1, PPFIBP2, PPHLN1, PPIA, PPIE, PPIP5K2, PPL, PPM1F, PPM1G, PPP1CC, PPP1R15A, PPP1R26, PPP2R2D, PPP2R5C, PPP3CA, PPP6R2, PPRC1, PRAME, PRCP, PRDM15, PRDX5, PRDX6, PRELID3B, PREP, PRIM2, PRIMPOL, PRKAB2, PRKACB, PRKAR2A, PRKDC, PRKRA, PRMT2IP, PRMT3, PRMT6, PRNP, PROM2, PRP4K, PRPSAP2, PRR36, PRRC2A, PRRC2C, PRUNE2, PSAP, PSD3, PSEN1, PSMA4, PSMB5, PSMB7, PSMC6, PSMD3, PSME2, PSMF1, PSMG1, PSPH, PSTK, PTBP3, PTCD3, PTEN, PTGES2, PTGFRN, PTGR3, PTK2B, PTK7, PTMS, PTPN12, PTPN21, PTPN4, PTPRF, PTPRJ, PTPRM, PTPRR, PTPRS, PTPRU, PTTG1IP, PUS1, PWP2, PWWP2B, PWWP3A, PXDN, PXK, PXN, PYCR3, PYGB, PYGO2, QRSL1, QSER1, QSOX1, QSOX2, R3HCC1, R3HCC1L, R3HDM1, RAB11FIP1, RAB11FIP3, RAB3GAP1, RABAC1, RABEP1, RABEP2, RABGGTA, RABL6, RACGAP1, RACK1, RAD18, RAE1, RAF1, RAI14, RALA, RALY, RAP1GAP2, RAPGEF1, RARS1, RASEF, RASSF1, RASSF7, RAVER1, RBBP6, RBBP8NL, RBIS, RBL2, RBM10, RBM19, RBM3, RBM39, RBM47, RBM6, RBMX, RCAN3, RCBTB1, RCL1, RDH12, REEP3, REEP5, RESF1, RETREG1, RETREG2, RETREG3, RETSAT, REV1, REV3L, RFNG, RFWD3, RFX1, RFX7, RFXANK, RGMB, RGS3, RHBDF1, RHOC, RHOD, RHOT1, RHOT2, RHPN1, RIC3, RIC8A, RIF1, RINT1, RIPK2, RIT1, RMI1, RNF111, RNF114, RNF121, RNF123, RNF144A, RNF149, RNF213, RNF34, RNF40, RNH1, RNPEPL1, ROCK2, RPA2, RPAP1, RPF1, RPL10, RPL10A, RPL13, RPL13A, RPL14, RPL19, RPL27, RPL36AL, RPL37, RPL38, RPL4, RPL5, RPL6, RPL8, RPL9, RPLP0, RPN2, RPRD1B, RPS15A, RPS19, RPS27L, RPS28, RPS29, RPS3A, RPS6, RPS6KA1, RPS6KL1, RPS7, RPSA, RRBP1, RREB1, RRM2, RRP12, RRP1B, RRP7A, RSAD1, RSL1D1, RSU1, RTF2, RTN3, RUNDC1, RUVBL2, S1PR3, SACK1D, SACK1H, SACM1L, SAFB, SAFB2, SAMHD1, SAMM50, SARS1, SAXO6, SBDS, SBF1, SBF2, SBNO1, SBNO2, SCAF11, SCAF4, SCAMP1, SCAPER, SCOC, SCRIB, SCRN2, SCYL1, SCYL2, SDC1, SDC3, SDF2L1, SDHA, SDHAF4, SDHC, SDR39U1, SEC14L1, SEC16A, SEC23A, SEC23IP, SEC24C, SEC24D, SEC63, SECISBP2L, SEH1L, SEL1L3, SELENOM, SELENON, SELENOO, SEMA3C, SEMA3F, SEMA4B, SENP2, SENP7, SENP8, SEPHS2, SEPTIN7, SEPTIN9, SERINC2, SERINC3, SERPINB6, SETD9, SETX, SEZ6L2, SF1, SF3B1, SF3B2, SFI1, SFXN2, SGPL1, SGSH, SGSM2, SH2D4A, SH3BP4, SH3TC1, SHARPIN, SHISA4, SHMT1, SHQ1, SHROOM3, SIGIRR, SIM2, SIPA1L1, SIRAL2, SIRT6, SIX4, SKA1, SKIC2, SKIC3, SKIL, SLAIN1, SLC10A3, SLC12A2, SLC12A7, SLC12A8, SLC16A1, SLC16A14, SLC17A5, SLC22A3, SLC25A15, SLC25A22, SLC25A23, SLC25A26, SLC25A27, SLC25A37, SLC25A38, SLC25A45, SLC25A5, SLC25A6, SLC26A11, SLC26A2, SLC29A3, SLC2A4RG, SLC30A9, SLC33A1, SLC35B2, SLC35E2B, SLC37A1, SLC37A3, SLC37A4, SLC38A10, SLC38A2, SLC38A6, SLC38A9, SLC39A10, SLC39A11, SLC39A14, SLC39A4, SLC39A6, SLC39A8, SLC3A2, SLC41A3, SLC44A1, SLC44A2, SLC44A4, SLC4A1AP, SLC4A4, SLC4A7, SLC5A6, SLC67A1, SLC9A2, SLC9D1, SLIRP, SLU7, SMARCC1, SMC3, SMC5, SMCR8, SMG6, SMIM29, SMNDC1, SMPD1, SMPD2, SMPDL3A, SMTN, SMYD2, SMYD3, SMYD4, SNAP23, SNAP47, SNAPC2, SNRNP200, SNRNP48, SNX17, SNX19, SOAT1, SOCS2, SON, SORBS3, SORD, SORL1, SP1, SP110, SP3, SPATA20, SPC24, SPCS1, SPDEF, SPDL1, SPICE1, SPINT2, SPON2, SPOUT1, SPTBN2, SPTBN5, SRA1, SRD5A1, SREBF1, SREBF2, SRM, SRP14, SRP72, SRPK2, SRRD, SRRM2, SRRT, SRSF4, SRSF7, SRSF9, SSH3, SSR1, SSX2IP, ST13, ST3GAL4, STAG2, STAP2, STARD3, STAU1, STAU2, STEAP2, STK33, STK36, STK38, STMP1, STN1, STRN3, STS, STT3A, STT3B, STX8, STXBP2, SUCLA2, SUCO, SUFU, SUGP2, SULT1A1, SUMF2, SUN1, SUOX, SUPT16H, SURF2, SURF6, SWAP70, SYCE3, SYNCRIP, SYNE2, SYNE4, SYTL1, SYTL2, SYTL4, TACC1, TACC2, TACC3, TAF1B, TAF2, TAF8, TAFAZZIN, TALDO1, TANC1, TAOK3, TAPBP, TAPT1, TARBP1, TARS1, TASOR2, TATDN1, TAX1BP1, TBC1D1, TBC1D17, TBC1D25, TBC1D30, TBC1D32, TBC1D4, TBC1D8, TBC1D9B, TBCC, TBCCD1, TBCD, TBCEL, TBCK, TBL1XR1, TBL3, TC2N, TCEA2, TCEAL4, TCF19, TCHP, TCIRG1, TCP1, TCTN3, TDG, TDP2, TELO2, TET2, TEX2, TFAM, TFRC, TGOLN2, TGS1, THAP4, THAP7, THNSL1, THNSL2, THOC1, THOC2, THOC3, THRAP3, TIGD2, TIGD5, TIGD6, TIMELESS, TIMM22, TIMMDC1, TIPIN, TJP1, TJP2, TJP3, TKT, TLE5, TLN1, TLR3, TM2D3, TM7SF2, TM9SF2, TM9SF3, TM9SF4, TMC4, TMC6, TMCC1, TMCO4, TMED5, TMED9, TMEM106C, TMEM116, TMEM120A, TMEM120B, TMEM126A, TMEM128, TMEM131, TMEM132A, TMEM135, TMEM144, TMEM161A, TMEM177, TMEM183A, TMEM184A, TMEM185B, TMEM187, TMEM214, TMEM245, TMEM259, TMEM260, TMEM39A, TMEM52, TMEM63A, TMEM65, TMEM70, TMEM79, TMEM87A, TMEM87B, TMEM97, TMPO, TMPRSS2, TMT1A, TMTC4, TNFRSF10A, TNFRSF10B, TNFRSF10D, TNFRSF19, TNFRSF21, TNIP1, TNIP2, TNK2, TNKS2, TNRC18, TOMM40, TOMM70, TONSL, TOP1MT, TOP3B, TOPBP1, TOR1AIP1, TP53, TP53BP1, TP53BP2, TP53RK, TPCN2, TPD52, TPI1, TPMT, TPR, TPST1, TRABD, TRAFD1, TRAPPC10, TRAPPC11, TRAPPC8, TRAPPC9, TRDMT1, TRIM24, TRIM25, TRIM33, TRIM36, TRIM71, TRIP12, TRIP4, TRMT10C, TRMT13, TRNAU1AP, TRNT1, TRPM4, TRRAP, TRUB1, TSC1, TSC22D1, TSC22D3, TSEN15, TSEN54, TSKU, TSLIG3B, TSPAN8, TSPO, TSPYL4, TSSC4, TTC12, TTC17, TTC21B, TTC3, TTC38, TTC39B, TTC5, TTF2, TTLL12, TTLL4, TUBA1A, TUBD1, TUBG1, TUBGCP6, TULP3, TULP4, TVP23B, TXLNG, TXNDC11, TXNDC17, TXNRD2, TYMP, TYW1, TYW3, UAP1L1, UBA6, UBAP2, UBC, UBE2H, UBE2J1, UBE2O, UBE2Q1, UBE2Q2, UBE2T, UBE3B, UBIAD1, UBP1, UBQLN4, UBR2, UBR4, UBTD2, UBXN4, UCK1, UCK2, UCKL1, UFSP2, UGGT2, UGT2B15, UGT2B28, ULK1, ULK2, UMPS, UPF1, UPF2, UPK3A, UPRT, UQCC1, UQCRB, UQCRC1, URB1, URI1, USE1, USF3, USO1, USP10, USP13, USP18, USP20, USP24, USP28, USP31, USP32, USP34, USP36, USP37, USP40, USP45, USP47, USP5, USP9X, USP9Y, UTP11, UTP20, UTP23, UTP25, UTP6, UTRN, VANGL1, VARS1, VARS2, VBP1, VCF1, VDAC1, VDR, VEGFA, VEZT, VGLL4, VIPAS39, VLDLR, VPS11, VPS13A, VPS13B, VPS13C, VPS13D, VPS26A, VPS33B, VPS37C, VPS52, VPS72, VPS8, VRK2, VSIG10L, VTA1, VWA8, WAPL, WASF2, WASHC2C, WASHC4, WBP1L, WDR1, WDR13, WDR18, WDR3, WDR33, WDR44, WDR46, WDR54, WDR55, WDR73, WDR91, WFS1, WIZ, WNK1, WSB1, WWC1, WWP1, XIAP, XPO5, XRCC1, XRCC3, YDJC, YEATS2, YIPF1, YIPF5, YTHDC2, YTHDF2, YTHDF3, ZBED11, ZBED4, ZBTB14, ZBTB21, ZBTB35, ZBTB40, ZBTB42, ZBTB6, ZC3H11A, ZC3H12A, ZC3H13, ZC3H3, ZCCHC2, ZCWPW1, ZDHHC12, ZDHHC13, ZDHHC16, ZDHHC17, ZDHHC23, ZFAND5, ZFAT, ZFP62, ZFR, ZFYVE16, ZFYVE19, ZFYVE26, ZFYVE27, ZFYVE9, ZKSCAN8, ZMAT2, ZMPSTE24, ZMYM3, ZMYND12, ZNF100, ZNF106, ZNF112, ZNF133, ZNF134, ZNF138, ZNF143, ZNF160, ZNF175, ZNF184, ZNF195, ZNF207, ZNF211, ZNF221, ZNF236, ZNF239, ZNF24, ZNF253, ZNF267, ZNF268, ZNF274, ZNF276, ZNF28, ZNF280D, ZNF283, ZNF30, ZNF304, ZNF318, ZNF335, ZNF33A, ZNF358, ZNF37A, ZNF415, ZNF43, ZNF441, ZNF470, ZNF480, ZNF512B, ZNF518B, ZNF529, ZNF549, ZNF561, ZNF584, ZNF586, ZNF589, ZNF598, ZNF610, ZNF613, ZNF614, ZNF615, ZNF623, ZNF646, ZNF667, ZNF668, ZNF675, ZNF682, ZNF687, ZNF692, ZNF707, ZNF708, ZNF714, ZNF717, ZNF76, ZNF768, ZNF780B, ZNF786, ZNF83, ZNF839, ZNF880, ZNF91, ZNF92, ZNG1A, ZP3, ZRANB2, ZSCAN18, ZSCAN29, ZSCAN31, ZSWIM8, ZWILCH, ZWINT, ZYX
